Source: Rummagene, which extracts columns of genes from supplementary tables. Genes are given as human symbols even where the study used another organism, and not in the table's order.

Genes (1529): A1CF, AAR2, AARS1, AARS2, AARSD1, ABCE1, ABCF1, ABT1, ACIN1, ACO1, ADAD1, ADAD2, ADAR, ADARB1, ADARB2, ADAT1, ADAT2, ADAT3, AEN, AFF1, AFF2, AFF3, AFF4, AGFG1, AGO1, AGO2, AGO3, AGO4, AIMP1, AIMP2, AKAP1, AKAP17A, AKAP8, AKAP8L, ALKBH1, ALKBH5, ALKBH8, ALYREF, ANG, ANGEL1, ANGEL2, ANKHD1, ANKRD17, APEX1, API5, APOBEC1, APOBEC2, APOBEC3F, APOBEC3G, APOBEC3H, APOBEC4, APTX, AQR, ARHGEF28, ARL6IP4, ASCC1, ASH1L, ATXN1, ATXN1L, ATXN2, ATXN2L, AUH, AZGP1, BARD1, BAZ2A, BAZ2B, BCDIN3D, BCLAF1, BCLAF3, BICC1, BMS1, BOLL, BOP1, BRCA1, BRIX1, BUD13, BYSL, BZW1, BZW2, C11orf68, C1D, C1QBP, C2orf15, CACTIN, CALR, CALR3, CANX, CAPRIN1, CAPRIN2, CARHSP1, CARS1, CARS2, CASC3, CAVIN1, CCAR1, CCAR2, CCDC59, CCDC86, CCNT1, CCNT2, CD2BP2, CDC40, CDC5L, CDK5RAP1, CDK9, CEBPZ, CELF1, CELF2, CELF3, CELF4, CELF5, CELF6, CHERP, CHTOP, CIRBP, CLASRP, CLK1, CLK2, CLK3, CLK4, CLP1, CMSS1, CMTR1, CMTR2, CNBP, CNOT1, CNOT10, CNOT11, CNOT2, CNOT3, CNOT4, CNOT6, CNOT6L, CNOT7, CNOT8, CNOT9, CNP, CPEB1, CPEB2, CPEB3, CPEB4, CPSF1, CPSF2, CPSF3, CPSF4, CPSF4L, CPSF6, CPSF7, CRNKL1, CRYZ, CSDC2, CSDE1, CSTF1, CSTF2, CSTF2T, CSTF3, CTIF, CTU1, CTU2, CWC15, CWC22, CWC25, CWC27, CWF19L1, CWF19L2, DALRD3, DAP3, DARS1, DARS2, DAZ1, DAZ2, DAZ3, DAZ4, DAZAP1, DAZL, DBR1, DCAF13, DCP1A, DCP1B, DCP2, DCPS, DDX1, DDX10, DDX17, DDX18, DDX19A, DDX19B, DDX20, DDX21, DDX23, DDX24, DDX25, DDX27, DDX28, DDX31, DDX39A, DDX39B, DDX3X, DDX3Y, DDX4, DDX41, DDX42, DDX43, DDX46, DDX47, DDX49, DDX5, DDX50, DDX51, DDX52, DDX53, DDX54, DDX55, DDX56, DDX59, DDX6, DDX60, DDX60L, DEK, DENR, DGCR8, DHX15, DHX16, DHX29, DHX30, DHX32, DHX33, DHX34, DHX35, DHX36, DHX37, DHX38, DHX40, DHX57, DHX58, DHX8, DHX9, DICER1, DIMT1, DIS3, DIS3L, DIS3L2, DKC1, DNAAF2, DNAAF6, DNAJC17, DNAJC21, DND1, DNMT1, DNMT3B, DNTTIP2, DQX1, DRG1, DRG2, DROSHA, DUS1L, DUS2, DUS3L, DUS4L, DUSP11, DXO, DYNC1H1, DYNLL1, DZIP1, DZIP1L, DZIP3, EARS2, EBNA1BP2, EDC3, EDC4, EED, EEF1A1, EEF1A2, EEF1AKMT2, EEF1B2, EEF1D, EEF1E1, EEF1G, EEF2, EEF2K, EEFSEC, EFTUD2, EIF1, EIF1AD, EIF1AX, EIF1AY, EIF1B, EIF2A, EIF2AK1, EIF2AK2, EIF2AK3, EIF2AK4, EIF2B1, EIF2B2, EIF2B3, EIF2B4, EIF2B5, EIF2D, EIF2S1, EIF2S2, EIF2S3, EIF2S3B, EIF3A, EIF3B, EIF3C, EIF3CL, EIF3D, EIF3E, EIF3G, EIF3H, EIF3I, EIF3J, EIF3K, EIF3L, EIF3M, EIF4A1, EIF4A2, EIF4A3, EIF4B, EIF4E, EIF4E1B, EIF4E2, EIF4E3, EIF4ENIF1, EIF4G1, EIF4G2, EIF4G3, EIF4H, EIF5, EIF5A, EIF5A2, EIF5AL1, EIF5B, EIF6, ELAC1, ELAC2, ELAVL1, ELAVL2, ELAVL3, ELAVL4, EMG1, ENDOG, ENDOU, ENDOV, ENOX1, ENOX2, EPRS1, ERAL1, ERI1, ERI2, ERI3, ERN1, ERN2, ESF1, ESRP1, ESRP2, ESS2, ETF1, EWSR1, EXO1, EXOG, EXOSC1, EXOSC10, EXOSC2, EXOSC3, EXOSC4, EXOSC5, EXOSC6, EXOSC7, EXOSC8, EXOSC9, EZH2, FAM120A, FAM120B, FAM120C, FARS2, FARSA, FARSB, FASTK, FASTKD1, FASTKD2, FASTKD3, FASTKD4, FASTKD5, FAU, FBL, FBLL1, FBXO17, FCF1, FDXACB1, FIP1L1, FMR1, FRG1, FTO, FTSJ1, FTSJ3, FUBP1, FUBP3, FUS, FXR1, FXR2, FYTTD1, G3BP1, G3BP2, GAPDH, GAR1, GATB, GATC, GCFC2, GEMIN2, GEMIN4, GEMIN5, GEMIN6, GEMIN7, GEMIN8, GFM1, GFM2, GLE1, GNL1, GNL2, GNL3, GNL3L, GPATCH1, GPATCH4, GPATCH8, GPKOW, GRSF1, GRWD1, GSPT1, GSPT2, GTF2F1, GTF3A, GTPBP1, GTPBP10, GTPBP2, GTPBP3, GTPBP4, GUF1, HABP4, HARS1, HARS2, HBS1L, HDLBP, HEATR1, HELZ, HELZ2, HENMT1, HEXIM1, HEXIM2, HINT3, HNRNPA0, HNRNPA1, HNRNPA1L2, HNRNPA2B1, HNRNPA3, HNRNPAB, HNRNPC, HNRNPCL1, HNRNPD, HNRNPDL, HNRNPF, HNRNPH1, HNRNPH2, HNRNPH3, HNRNPK, HNRNPL, HNRNPLL, HNRNPM, HNRNPR, HNRNPU, HNRNPUL1, HNRNPUL2, HTATSF1, IARS1, IARS2, IFIH1, IFIT1, IFIT1B, IFIT2, IFIT3, IFIT5, IGF2BP1, IGF2BP2, IGF2BP3, IGHMBP2, ILF2, ILF3, IMP3, IMP4, INTS1, INTS10, INTS11, INTS12, INTS2, INTS3, INTS4, INTS5, INTS6, INTS6L, INTS7, INTS8, INTS9, IPO11, IPO13, IPO4, IPO5, IPO7, IPO8, IPO9, IREB2, ISG20, ISG20L2, ISY1, JAKMIP1, KARS1, KAT8, KGD4, KHDC1, KHDC1L, KHDRBS1, KHDRBS2, KHDRBS3, KHNYN, KHSRP, KIN, KPNB1, KRR1, L1TD1, LARP1, LARP1B, LARP4, LARP4B, LARP6, LARP7, LARS1, LARS2, LAS1L, LCMT2, LENG9, LIN28A, LIN28B, LONP1, LRPPRC, LRRC47, LRRFIP1, LRRFIP2, LSG1, LSM1, LSM10, LSM11, LSM12, LSM14A, LSM14B, LSM2, LSM3, LSM4, LSM5, LSM6, LSM7, LUC7L, LUC7L2, LUC7L3, LUZP4, MAEL, MAGOH, MAGOHB, MAK16, MARF1, MARS2, MATR3, MAZ, MBNL1, MBNL2, MBNL3, MCTS1, MECP2, MEPCE, METTL1, METTL14, METTL25B, METTL2A, METTL2B, METTL3, METTL5, MEX3A, MEX3B, MEX3C, MEX3D, MIF4GD, MKRN1, MKRN2, MKRN3, MOV10, MOV10L1, MPHOSPH10, MPHOSPH6, MRM1, MRM2, MRM3, MRPL1, MRPL10, MRPL11, MRPL12, MRPL13, MRPL14, MRPL15, MRPL16, MRPL17, MRPL18, MRPL19, MRPL2, MRPL20, MRPL21, MRPL22, MRPL23, MRPL24, MRPL27, MRPL28, MRPL3, MRPL30, MRPL32, MRPL33, MRPL34, MRPL35, MRPL36, MRPL37, MRPL38, MRPL39, MRPL4, MRPL40, MRPL41, MRPL42, MRPL43, MRPL44, MRPL45, MRPL46, MRPL47, MRPL48, MRPL49, MRPL50, MRPL51, MRPL52, MRPL53, MRPL54, MRPL55, MRPL57, MRPL58, MRPL9, MRPS10, MRPS11, MRPS12, MRPS14, MRPS15, MRPS16, MRPS17, MRPS18A, MRPS18B, MRPS18C, MRPS2, MRPS21, MRPS22, MRPS23, MRPS24, MRPS25, MRPS26, MRPS27, MRPS28, MRPS30, MRPS31, MRPS33, MRPS34, MRPS35, MRPS5, MRPS6, MRPS7, MRPS9, MRRF, MRTO4, MSI1, MSI2, MSL3, MTERF4, MTFMT, MTG1, MTHFSD, MTIF2, MTIF3, MTO1, MTPAP, MTREX, MTRF1, MTRF1L, MTRFR, MVP, MYEF2, N4BP1, NAA38, NAF1, NANOS1, NANOS2, NANOS3, NARS1, NARS2, NAT10, NCBP1, NCBP2, NCBP2L, NCBP3, NELFE, NFX1, NGDN, NHP2, NIFK, NIP7, NKRF, NMD3, NOA1, NOB1, NOC2L, NOC3L, NOC4L, NOCT, NOL10, NOL11, NOL12, NOL3, NOL6, NOL7, NOL8, NOL9, NOLC1, NOM1, NONO, NOP10, NOP14, NOP16, NOP2, NOP53, NOP56, NOP58, NOP9, NOVA1, NOVA2, NPM1, NPM2, NPM3, NR0B1, NSA2, NSRP1, NSUN2, NSUN3, NSUN4, NSUN5, NSUN6, NSUN7, NUCLEOLIN, NUDT16, NUDT16L1, NUDT21, NUFIP1, NUFIP2, NUP153, NUP42, NUTF2, NXF1, NXF2, NXF2B, NXF3, NXT1, NXT2, NYNRIN, OAS1, OAS2, OAS3, OASL, PA2G4, PABPC1, PABPC1L, PABPC1L2A, PABPC1L2B, PABPC3, PABPC4, PABPC4L, PABPC5, PABPN1, PABPN1L, PAIP1, PAIP2, PAIP2B, PAN2, PAN3, PAPOLA, PAPOLB, PAPOLG, PARK7, PARN, PARP1, PARP12, PARP4, PARS2, PATL1, PATL2, PCBP1, PCBP2, PCBP3, PCBP4, PCF11, PDCD11, PDCD4, PDCD7, PDE12, PEG10, PELO, PES1, PHAX, PHF5A, PHRF1, PIH1D1, PIH1D2, PIN4, PINX1, PIWIL1, PIWIL2, PIWIL3, PIWIL4, PLD6, PLRG1, PNLDC1, PNN, PNO1, PNPT1, PNRC2, POLDIP3, POLR1E, POLR1G, POLR2A, POLR2B, POLR2D, POLR2E, POLR2F, POLR2G, POLR2H, POLR2I, POLR2J, POLR2J2, POLR2J3, POLR2K, POLR2L, POLRMT, POP1, POP4, POP5, POP7, PPAN, PPARGC1A, PPARGC1B, PPIE, PPIH, PPIL3, PPIL4, PPP1R10, PPP1R8, PPRC1, PPWD1, PQBP1, PRDX1, PRIM1, PRKDC, PRKRA, PRORP, PRP4K, PRPF18, PRPF19, PRPF3, PRPF31, PRPF38A, PRPF38B, PRPF39, PRPF4, PRPF40A, PRPF40B, PRPF6, PRPF8, PRR3, PSIP1, PSMA1, PSMA6, PSPC1, PSTK, PTBP1, PTBP2, PTBP3, PTCD1, PTCD2, PTCD3, PTGES3, PTGES3L-AARSD1, PTRH1, PTRH2, PTRHD1, PUF60, PUM1, PUM2, PUM3, PURA, PURB, PURG, PUS1, PUS10, PUS3, PUS7, PUS7L, PUSL1, PWP2, PYM1, QKI, QRSL1, QTRT1, QTRT2, R3HCC1, R3HCC1L, R3HDM1, R3HDM2, RAE1, RALY, RALYL, RAMAC, RAN, RANBP17, RANBP2, RANBP6, RARS1, RARS2, RAVER1, RAVER2, RBBP6, RBFOX1, RBFOX2, RBFOX3, RBM10, RBM11, RBM12, RBM12B, RBM14, RBM15, RBM15B, RBM17, RBM18, RBM19, RBM20, RBM22, RBM23, RBM24, RBM25, RBM26, RBM27, RBM28, RBM3, RBM33, RBM34, RBM38, RBM39, RBM4, RBM41, RBM42, RBM43, RBM44, RBM45, RBM46, RBM47, RBM48, RBM4B, RBM5, RBM6, RBM7, RBM8A, RBMS1, RBMS2, RBMS3, RBMX, RBMX2, RBMXL1, RBMXL2, RBMXL3, RBMY1A1, RBMY1B, RBMY1D, RBMY1E, RBMY1F, RBMY1J, RBPMS, RBPMS2, RC3H1, RC3H2, RCL1, RDM1, REPIN1, REXO1, REXO2, REXO4, RIDA, RIGI, RIOK1, RIOK2, RIOK3, RNASE1, RNASE10, RNASE11, RNASE12, RNASE13, RNASE2, RNASE3, RNASE4, RNASE6, RNASE7, RNASE8, RNASE9, RNASEH1, RNASEH2A, RNASEH2B, RNASEH2C, RNASEK, RNASEL, RNASET2, RNF113A, RNF113B, RNF17, RNGTT, RNH1, RNMT, RNPC3, RNPS1, RO60, RP9, RPF1, RPF2, RPL10, RPL10A, RPL10L, RPL11, RPL12, RPL13, RPL13A, RPL14, RPL15, RPL17, RPL18, RPL18A, RPL19, RPL21, RPL22, RPL22L1, RPL23, RPL23A, RPL24, RPL26, RPL26L1, RPL27, RPL27A, RPL28, RPL29, RPL3, RPL30, RPL31, RPL32, RPL34, RPL35, RPL35A, RPL36, RPL36A, RPL36AL, RPL37, RPL37A, RPL38, RPL39, RPL39L, RPL3L, RPL4, RPL41, RPL5, RPL6, RPL7, RPL7A, RPL7L1, RPL8, RPL9, RPLP0, RPLP1, RPLP2, RPP14, RPP21, RPP25, RPP25L, RPP30, RPP38, RPP40, RPS10, RPS11, RPS12, RPS13, RPS14, RPS15, RPS15A, RPS16, RPS17, RPS18, RPS19, RPS19BP1, RPS2, RPS20, RPS21, RPS23, RPS24, RPS25, RPS26, RPS27, RPS27A, RPS27L, RPS28, RPS29, RPS3, RPS3A, RPS4X, RPS4Y1, RPS4Y2, RPS5, RPS6, RPS7, RPS8, RPS9, RPSA, RPUSD1, RPUSD2, RPUSD3, RPUSD4, RRBP1, RRP1, RRP12, RRP15, RRP1B, RRP36, RRP7A, RRP8, RRP9, RRS1, RSL1D1, RSL24D1, RSRC1, RTCA, RTCB, RTF1, RTL3, RUVBL1, RUVBL2, SAFB, SAFB2, SAMD4A, SAMD4B, SAMHD1, SAP18, SARNP, SARS2, SART1, SART3, SBDS, SCAF1, SCAF11, SCAF4, SCAF8, SECISBP2, SECISBP2L, SEPSECS, SERBP1, SETD1A, SETD1B, SETD7, SETX, SF1, SF3A1, SF3A2, SF3A3, SF3B1, SF3B2, SF3B3, SF3B4, SF3B5, SF3B6, SFPQ, SFSWAP, SHQ1, SIDT1, SIDT2, SKIC2, SKIC8, SLBP, SLC4A1AP, SLIRP, SLTM, SLU7, SMAD1, SMAD2, SMAD3, SMAD4, SMAD5, SMAD6, SMAD7, SMAD9, SMG1, SMG5, SMG6, SMG7, SMG8, SMG9, SMN1, SMN2, SMNDC1, SND1, SNIP1, SNRNP200, SNRNP25, SNRNP27, SNRNP35, SNRNP40, SNRNP48, SNRNP70, SNRPA, SNRPA1, SNRPB, SNRPB2, SNRPC, SNRPD1, SNRPD2, SNRPD3, SNRPE, SNRPF, SNRPG, SNRPN, SNU13, SNUPN, SNW1, SON, SPATS2, SPATS2L, SPEN, SPOUT1, SRA1, SRBD1, SREK1, SRFBP1, SRP14, SRP19, SRP54, SRP68, SRP72, SRP9, SRPK2, SRPRA, SRRM1, SRRM2, SRRM3, SRRM4, SRRT, SRSF1, SRSF10, SRSF11, SRSF12, SRSF2, SRSF3, SRSF4, SRSF5, SRSF6, SRSF7, SRSF8, SRSF9, SSB, SSU72, STAU1, STAU2, STN1, STRAP, STRBP, SUB1, SUGP1, SUGP2, SUPT4H1, SUPT5H, SUPT6H, SUPV3L1, SURF6, SUZ12, SWT1, SYF2, SYMPK, SYNCRIP, TAF15, TAF9, TARBP1, TARBP2, TARDBP, TARS1, TARS2, TARS3, TBL3, TCERG1, TCOF1, TDRD1, TDRD10, TDRD12, TDRD15, TDRD3, TDRD5, TDRD6, TDRD7, TDRD9, TDRKH, TEFM, TENT2, TENT4A, TENT4B, TENT5A, TEP1, TERT, TEX13A, TFAM, TFB1M, TFB2M, TFIP11, TGS1, THG1L, THOC1, THOC2, THOC3, THOC5, THOC6, THOC7, THRAP3, THUMPD1, THUMPD2, THUMPD3, TIA1, TIAL1, TIPARP, TLR3, TLR7, TLR8, TNPO1, TNPO2, TNPO3, TNRC6A, TNRC6B, TNRC6C, TOE1, TOP1, TOP3B, TPR, TRA2A, TRA2B, TRDMT1, TRIM21, TRIM25, TRIM56, TRIM71, TRIT1, TRMT1, TRMT10A, TRMT10B, TRMT10C, TRMT11, TRMT112, TRMT13, TRMT1L, TRMT2A, TRMT2B, TRMT44, TRMT5, TRMT6, TRMT61A, TRMT61B, TRMU, TRNAU1AP, TRNT1, TRPT1, TRUB1, TRUB2, TSEN15, TSEN2, TSEN34, TSEN54, TSFM, TSLIG3A, TSLIG3B, TSLIG3C, TSN, TSNAX, TSR1, TSR2, TSR3, TST, TTF2, TUFM, TUT1, TUT4, TUT7, TXNL4A, TXNL4B, TYW1, TYW2, TYW3, TYW5, U2AF1, U2AF1L4, U2AF2, U2SURP, UBA1, UBA52, UBAP2, UBAP2L, UBTF, UHMK1, UNK, UNKL, UPF1, UPF2, UPF3A, UPF3B, URB1, URB2, URM1, USB1, USP10, USP39, UTP11, UTP14A, UTP14C, UTP15, UTP18, UTP20, UTP23, UTP3, UTP6, VARS1, VARS2, WARS1, WARS2, WBP4, WDR12, WDR3, WDR36, WDR4, WDR43, WDR46, WDR5, WDR83, WRAP53, XAB2, XPO1, XPO4, XPO5, XPO6, XPO7, XPOT, XRCC6, XRN1, XRN2, YARS1, YARS2, YBX1, YBX2, YBX3, YRDC, YTHDC1, YTHDC2, YTHDF1, YTHDF2, YTHDF3, ZC3H10, ZC3H11A, ZC3H12A, ZC3H12B, ZC3H12C, ZC3H12D, ZC3H13, ZC3H14, ZC3H15, ZC3H18, ZC3H3, ZC3H4, ZC3H6, ZC3H7A, ZC3H7B, ZC3H8, ZC3HAV1, ZC3HAV1L, ZC3HC1, ZCCHC13, ZCCHC14, ZCCHC17, ZCCHC2, ZCCHC24, ZCCHC3, ZCCHC7, ZCCHC8, ZCCHC9, ZCRB1, ZFC3H1, ZFP36, ZFP36L1, ZFP36L2, ZFR, ZFR2, ZGPAT, ZMAT2, ZMAT3, ZMAT5, ZNF106, ZNF239, ZNF326, ZNF346, ZNF385A, ZNF473, ZNF579, ZNF598, ZNF622, ZNF638, ZNF768, ZNFX1, ZNHIT6, ZRANB2, ZRSR2
Column: Table_1.xls-RBP_table-gene_name
Caption: by Merkley et al. (16) and a total of 1542 RBPs genes were obtained (**Supplementary Table 1**)  Information list of 1,542 RBPs genes  Click here for additional data file

Genes (1474): A1CF, AAR2, AARS1, AARS2, AARSD1, ABCE1, ABT1, ACIN1, ACO1, ADAD1, ADAD2, ADAR, ADARB1, ADARB2, ADAT1, ADAT2, ADAT3, AEN, AFF1, AFF3, AFF4, AGFG1, AGO1, AGO2, AGO3, AGO4, AIMP1, AIMP2, AK6, AKAP1, AKAP17A, AKAP8, AKAP8L, ALKBH1, ALKBH5, ALKBH8, ALYREF, ANG, ANGEL1, ANGEL2, ANKHD1, ANKRD17, APEX1, API5, APOBEC1, APOBEC2, APOBEC3F, APOBEC3G, APOBEC3H, APOBEC4, APTX, AQR, ARHGEF28, ARL6IP4, ASCC1, ASH1L, ATXN1, ATXN1L, ATXN2, ATXN2L, AUH, AZGP1, BARD1, BAZ2A, BAZ2B, BCDIN3D, BCLAF1, BCLAF3, BICC1, BMS1, BOLL, BOP1, BRCA1, BRIX1, BUD13, BYSL, BZW1, BZW2, C11orf68, C1D, C1QBP, CACTIN, CALR, CALR3, CANX, CAPRIN1, CAPRIN2, CARHSP1, CARS1, CARS2, CASC3, CAVIN1, CCAR1, CCAR2, CCDC59, CCDC86, CCNT1, CCNT2, CD2BP2, CDC40, CDC5L, CDK5RAP1, CDK9, CEBPZ, CELF1, CELF2, CELF3, CELF4, CELF5, CELF6, CHERP, CHTOP, CIRBP, CLASRP, CLK1, CLK2, CLK3, CLK4, CLP1, CMSS1, CMTR1, CMTR2, CNBP, CNOT1, CNOT10, CNOT11, CNOT2, CNOT3, CNOT4, CNOT6, CNOT6L, CNOT7, CNOT8, CNOT9, CNP, CPEB1, CPEB2, CPEB3, CPEB4, CPSF1, CPSF2, CPSF3, CPSF4, CPSF4L, CPSF6, CPSF7, CRNKL1, CRYZ, CSDC2, CSDE1, CSTF1, CSTF2, CSTF2T, CSTF3, CTIF, CTU1, CTU2, CWC22, CWC27, CWF19L1, CWF19L2, DALRD3, DAP3, DARS1, DARS2, DAZ1, DAZ2, DAZ3, DAZ4, DAZAP1, DAZL, DBR1, DCAF13, DCP1B, DCP2, DCPS, DDX1, DDX10, DDX17, DDX18, DDX19A, DDX20, DDX21, DDX23, DDX24, DDX25, DDX27, DDX28, DDX31, DDX39A, DDX3X, DDX3Y, DDX4, DDX41, DDX42, DDX43, DDX46, DDX47, DDX49, DDX50, DDX51, DDX53, DDX54, DDX55, DDX56, DDX59, DDX60, DDX60L, DEK, DENR, DGCR8, DHX15, DHX29, DHX30, DHX32, DHX33, DHX34, DHX35, DHX36, DHX37, DHX38, DHX40, DHX57, DHX8, DHX9, DICER1, DIMT1, DIS3, DIS3L, DIS3L2, DKC1, DNAAF2, DNAAF6, DNAJC17, DNAJC21, DND1, DNMT1, DNMT3B, DNTTIP2, DQX1, DRG1, DRG2, DROSHA, DUS1L, DUS2, DUS3L, DUS4L, DUSP11, DYNC1H1, DYNLL1, DZIP1, DZIP1L, DZIP3, EARS2, EBNA1BP2, EDC3, EDC4, EED, EEF1A1, EEF1A2, EEF1AKMT2, EEF1B2, EEF1D, EEF1E1, EEF1G, EEF2, EEF2K, EEFSEC, EFL1, EFTUD2, EIF1, EIF1AD, EIF1AX, EIF1AY, EIF1B, EIF2A, EIF2AK1, EIF2AK2, EIF2AK3, EIF2AK4, EIF2B1, EIF2B2, EIF2B3, EIF2B4, EIF2B5, EIF2D, EIF2S1, EIF2S2, EIF2S3, EIF2S3B, EIF3A, EIF3B, EIF3C, EIF3CL, EIF3D, EIF3E, EIF3G, EIF3H, EIF3I, EIF3J, EIF3K, EIF3L, EIF3M, EIF4A1, EIF4A2, EIF4A3, EIF4B, EIF4E, EIF4E1B, EIF4E2, EIF4E3, EIF4ENIF1, EIF4G1, EIF4G2, EIF4G3, EIF5, EIF5A, EIF5A2, EIF5AL1, EIF5B, EIF6, ELAC1, ELAC2, ELAVL1, ELAVL2, ELAVL3, ELAVL4, ENDOG, ENDOU, ENDOV, ENOX1, ENOX2, EPRS1, ERAL1, ERI1, ERI2, ERI3, ERN1, ERN2, ESF1, ESRP1, ESRP2, ESS2, ETF1, EWSR1, EXO1, EXOG, EXOSC1, EXOSC10, EXOSC2, EXOSC3, EXOSC4, EXOSC5, EXOSC6, EXOSC7, EXOSC8, EXOSC9, EZH2, FAM120A, FAM120B, FAM120C, FARS2, FARSA, FARSB, FASTK, FASTKD1, FASTKD2, FASTKD3, FASTKD4, FASTKD5, FAU, FBL, FBLL1, FCF1, FIP1L1, FMC1-LUC7L2, FMR1, FTO, FTSJ3, FUBP1, FUBP3, FUS, FXR1, FXR2, FYTTD1, G3BP1, G3BP2, GAPDH, GAR1, GARS1, GATB, GATC, GCFC2, GEMIN2, GEMIN4, GEMIN5, GEMIN6, GEMIN7, GEMIN8, GFM1, GFM2, GLE1, GNL2, GNL3, GNL3L, GPATCH1, GPATCH4, GPATCH8, GRSF1, GRWD1, GSPT1, GTF2F1, GTF3A, GTPBP1, GTPBP10, GTPBP2, GTPBP3, GTPBP4, GUF1, HABP4, HARS1, HARS2, HBS1L, HDLBP, HEATR1, HELZ, HELZ2, HENMT1, HEXIM1, HEXIM2, HINT3, HNRNPA0, HNRNPA1, HNRNPA1L2, HNRNPA2B1, HNRNPA3, HNRNPAB, HNRNPC, HNRNPCL1, HNRNPD, HNRNPDL, HNRNPF, HNRNPH1, HNRNPH2, HNRNPH3, HNRNPK, HNRNPL, HNRNPLL, HNRNPM, HNRNPR, HNRNPU, HNRNPUL1, HNRNPUL2, HTATSF1, IARS1, IARS2, IFIH1, IFIT1, IFIT1B, IFIT2, IFIT3, IFIT5, IGF2BP1, IGF2BP2, IGF2BP3, IGHMBP2, ILF2, ILF3, IMP3, IMP4, INTS1, INTS10, INTS11, INTS12, INTS2, INTS3, INTS4, INTS5, INTS6, INTS6L, INTS7, INTS8, INTS9, IPO11, IPO13, IPO4, IPO5, IPO7, IPO8, IPO9, IREB2, ISG20, ISG20L2, ISY1, JAKMIP1, KARS1, KAT8, KGD4, KHDC1, KHDRBS1, KHDRBS2, KHDRBS3, KHNYN, KHSRP, KIN, KPNB1, KRR1, L1TD1, LARP1, LARP1B, LARP4, LARP4B, LARP6, LARP7, LARS1, LARS2, LAS1L, LCMT2, LIN28A, LIN28B, LONP1, LRPPRC, LRRC47, LRRFIP1, LRRFIP2, LSG1, LSM1, LSM10, LSM11, LSM12, LSM14B, LSM3, LSM4, LSM5, LSM6, LSM7, LSM8, LUC7L, LUC7L3, MAEL, MAGOH, MAGOHB, MAK16, MARF1, MARS1, MARS2, MATR3, MAZ, MBNL1, MBNL2, MBNL3, MCTS1, MECP2, MEPCE, METTL1, METTL14, METTL25B, METTL2A, METTL2B, METTL3, METTL5, MEX3A, MEX3B, MEX3C, MEX3D, MIF4GD, MKRN1, MKRN2, MKRN3, MOV10, MOV10L1, MPHOSPH10, MPHOSPH6, MRM2, MRM3, MRPL1, MRPL10, MRPL11, MRPL12, MRPL13, MRPL14, MRPL15, MRPL16, MRPL17, MRPL18, MRPL19, MRPL2, MRPL20, MRPL21, MRPL22, MRPL23, MRPL24, MRPL27, MRPL28, MRPL3, MRPL30, MRPL32, MRPL33, MRPL34, MRPL35, MRPL36, MRPL37, MRPL38, MRPL39, MRPL4, MRPL40, MRPL41, MRPL42, MRPL43, MRPL44, MRPL46, MRPL47, MRPL48, MRPL49, MRPL50, MRPL51, MRPL52, MRPL53, MRPL54, MRPL55, MRPL57, MRPL58, MRPL9, MRPS10, MRPS11, MRPS12, MRPS14, MRPS15, MRPS16, MRPS17, MRPS18A, MRPS18C, MRPS2, MRPS22, MRPS23, MRPS24, MRPS25, MRPS26, MRPS27, MRPS28, MRPS30, MRPS31, MRPS33, MRPS34, MRPS35, MRPS5, MRPS6, MRPS7, MRPS9, MRRF, MRTO4, MSI1, MSI2, MSL3, MTERF4, MTFMT, MTHFSD, MTIF2, MTIF3, MTO1, MTPAP, MTREX, MTRF1, MTRF1L, MTRFR, MVP, MYEF2, N4BP1, NAA38, NAF1, NANOS1, NANOS2, NANOS3, NARS1, NARS2, NAT10, NCBP1, NCBP2, NCBP2L, NCBP3, NFX1, NGDN, NHP2, NIFK, NIP7, NKRF, NMD3, NOA1, NOB1, NOC2L, NOC3L, NOC4L, NOCT, NOL10, NOL11, NOL3, NOL6, NOL7, NOL8, NOL9, NOLC1, NOM1, NONO, NOP10, NOP14, NOP16, NOP2, NOP53, NOP56, NOP58, NOP9, NOVA1, NOVA2, NPM1, NPM2, NPM3, NR0B1, NSA2, NSRP1, NSUN2, NSUN3, NSUN4, NSUN5, NSUN6, NSUN7, NUCLEOLIN, NUDT16, NUDT16L1, NUDT21, NUFIP1, NUFIP2, NUP153, NUP42, NUTF2, NXF1, NXF2B, NXF3, NXT1, NXT2, NYNRIN, OAS1, OAS2, OAS3, OASL, PA2G4, PABPC1, PABPC1L, PABPC3, PABPC4, PABPC4L, PABPC5, PABPN1, PABPN1L, PAIP1, PAIP2, PAIP2B, PAN2, PAN3, PAPOLA, PAPOLB, PAPOLG, PARK7, PARN, PARP1, PARP12, PARP4, PARS2, PATL1, PATL2, PCBP1, PCBP2, PCBP3, PCBP4, PCF11, PDCD11, PDCD4, PDCD7, PDE12, PEG10, PELO, PES1, PHAX, PHF5A, PHRF1, PIH1D1, PIN4, PINX1, PIWIL1, PIWIL2, PIWIL3, PIWIL4, PLD6, PLRG1, PNLDC1, PNN, PNO1, PNPT1, PNRC2, POLDIP3, POLR1E, POLR1G, POLR2A, POLR2B, POLR2D, POLR2E, POLR2F, POLR2G, POLR2H, POLR2I, POLR2J, POLR2J2, POLR2K, POLR2L, POLRMT, POP1, POP4, POP5, POP7, PPAN, PPARGC1A, PPARGC1B, PPIE, PPIH, PPIL3, PPIL4, PPP1R8, PPRC1, PPWD1, PQBP1, PRDX1, PRIM1, PRKDC, PRKRA, PRORP, PRP4K, PRPF18, PRPF19, PRPF31, PRPF38A, PRPF38B, PRPF39, PRPF4, PRPF40A, PRPF40B, PRPF6, PRPF8, PSIP1, PSMA1, PSMA6, PSPC1, PSTK, PTBP1, PTBP2, PTBP3, PTCD1, PTCD2, PTCD3, PTGES3, PTGES3L-AARSD1, PTRH1, PTRH2, PTRHD1, PUF60, PUM1, PUM2, PUM3, PURA, PURB, PURG, PUS1, PUS10, PUS3, PUS7, PUS7L, PUSL1, PWP2, PYM1, QARS1, QKI, QRSL1, QTRT1, QTRT2, R3HCC1, R3HCC1L, R3HDM1, R3HDM2, RAE1, RALY, RALYL, RAMAC, RAN, RANBP17, RANBP2, RANBP6, RARS1, RARS2, RAVER1, RAVER2, RBBP6, RBFOX1, RBFOX2, RBM10, RBM11, RBM12, RBM12B, RBM14, RBM15, RBM17, RBM18, RBM19, RBM20, RBM22, RBM23, RBM24, RBM25, RBM26, RBM27, RBM28, RBM3, RBM33, RBM34, RBM38, RBM39, RBM4, RBM41, RBM42, RBM43, RBM44, RBM45, RBM46, RBM47, RBM48, RBM4B, RBM5, RBM6, RBM7, RBMS1, RBMS2, RBMS3, RBMX, RBMX2, RBMXL1, RBMXL2, RBMXL3, RBMY1A1, RBMY1B, RBMY1D, RBMY1E, RBMY1F, RBMY1J, RBPMS, RBPMS2, RC3H1, RC3H2, RCL1, REPIN1, REXO1, REXO2, REXO4, REXO5, RIDA, RIGI, RIOK1, RIOK2, RIOK3, RNASE1, RNASE10, RNASE11, RNASE12, RNASE13, RNASE2, RNASE3, RNASE4, RNASE6, RNASE7, RNASE8, RNASE9, RNASEH1, RNASEH2A, RNASEH2B, RNASEH2C, RNASEK, RNASEL, RNASET2, RNF113A, RNF113B, RNF17, RNGTT, RNH1, RNMT, RNPC3, RNPS1, RO60, RP9, RPF1, RPF2, RPL10, RPL10A, RPL10L, RPL11, RPL12, RPL13, RPL13A, RPL14, RPL15, RPL17, RPL18, RPL18A, RPL19, RPL21, RPL22, RPL22L1, RPL23, RPL23A, RPL24, RPL26, RPL26L1, RPL27, RPL27A, RPL28, RPL29, RPL3, RPL30, RPL31, RPL32, RPL34, RPL35, RPL35A, RPL36, RPL36AL, RPL37, RPL37A, RPL38, RPL39, RPL39L, RPL3L, RPL4, RPL41, RPL5, RPL6, RPL7, RPL7L1, RPL8, RPL9, RPLP0, RPLP1, RPLP2, RPP14, RPP25, RPP25L, RPP30, RPP38, RPP40, RPS10, RPS11, RPS12, RPS13, RPS14, RPS15, RPS15A, RPS16, RPS17, RPS19, RPS19BP1, RPS2, RPS20, RPS21, RPS23, RPS24, RPS25, RPS26, RPS27, RPS27A, RPS27L, RPS28, RPS29, RPS3, RPS3A, RPS4X, RPS4Y1, RPS5, RPS6, RPS7, RPS8, RPS9, RPSA, RPUSD1, RPUSD2, RPUSD3, RPUSD4, RRBP1, RRP1, RRP12, RRP15, RRP1B, RRP36, RRP7A, RRP8, RRP9, RRS1, RSL1D1, RSL24D1, RSRC1, RTCA, RTCB, RTF1, RTL3, RUVBL1, RUVBL2, SAFB, SAFB2, SAMD4A, SAMD4B, SAMHD1, SAP18, SARNP, SARS1, SARS2, SART1, SART3, SBDS, SCAF1, SCAF11, SCAF4, SCAF8, SECISBP2, SECISBP2L, SEPSECS, SERBP1, SETD1A, SETD1B, SETD7, SETX, SF1, SF3A1, SF3A2, SF3A3, SF3B1, SF3B2, SF3B3, SF3B4, SF3B5, SF3B6, SFPQ, SFSWAP, SHQ1, SIDT1, SIDT2, SKIC8, SLBP, SLC4A1AP, SLIRP, SLTM, SLU7, SMAD1, SMAD2, SMAD3, SMAD4, SMAD5, SMAD6, SMAD7, SMAD9, SMG1, SMG5, SMG6, SMG7, SMG8, SMG9, SMN1, SMN2, SMNDC1, SND1, SNIP1, SNRNP200, SNRNP25, SNRNP27, SNRNP35, SNRNP40, SNRNP48, SNRNP70, SNRPA, SNRPA1, SNRPB, SNRPB2, SNRPC, SNRPD1, SNRPD2, SNRPD3, SNRPE, SNRPF, SNRPG, SNRPN, SNU13, SNUPN, SNW1, SON, SPATS2, SPATS2L, SPEN, SPOUT1, SRA1, SRBD1, SREK1, SRFBP1, SRP14, SRP19, SRP54, SRP68, SRP72, SRP9, SRPK2, SRPRA, SRRM1, SRRM2, SRRM4, SRRT, SRSF1, SRSF11, SRSF12, SRSF2, SRSF3, SRSF4, SRSF5, SRSF6, SRSF7, SRSF9, SSB, SSU72, STAU1, STAU2, STN1, STRAP, STRBP, SUB1, SUGP1, SUGP2, SUPT4H1, SUPT5H, SUPT6H, SUPV3L1, SUZ12, SWT1, SYF2, SYMPK, SYNCRIP, TARBP1, TARBP2, TARDBP, TARS1, TARS2, TARS3, TBL3, TCERG1, TCOF1, TDRD1, TDRD10, TDRD12, TDRD15, TDRD3, TDRD5, TDRD6, TDRD7, TDRD9, TDRKH, TEFM, TENT2, TENT4A, TENT4B, TENT5A, TEP1, TERT, TFAM, TFB1M, TFB2M, TFIP11, TGS1, THG1L, THOC1, THOC2, THOC3, THOC5, THOC6, THOC7, THRAP3, THUMPD1, THUMPD2, THUMPD3, TIA1, TIAL1, TIPARP, TLR3, TLR7, TLR8, TNPO1, TNPO2, TNPO3, TNRC6A, TNRC6B, TNRC6C, TOE1, TOP1, TOP3B, TPR, TRA2A, TRA2B, TRDMT1, TRIM21, TRIM25, TRIM56, TRIM71, TRIT1, TRMT1, TRMT10A, TRMT10B, TRMT10C, TRMT11, TRMT112, TRMT13, TRMT1L, TRMT2A, TRMT2B, TRMT44, TRMT5, TRMT6, TRMT61A, TRMT61B, TRMU, TRNAU1AP, TRNT1, TRPT1, TRUB1, TRUB2, TSEN15, TSEN2, TSEN34, TSEN54, TSFM, TSLIG3A, TSLIG3B, TSLIG3C, TSN, TSNAX, TSR1, TSR2, TSR3, TST, TTF2, TUFM, TUT1, TUT4, TUT7, TXNL4A, TXNL4B, TYW1, TYW2, TYW3, TYW5, U2AF1, U2AF1L4, U2AF2, U2SURP, UBA1, UBA52, UBAP2, UBAP2L, UBTF, UHMK1, UNK, UNKL, UPF1, UPF2, UPF3A, UPF3B, URB1, URB2, URM1, USB1, USP10, USP39, UTP11, UTP14A, UTP14C, UTP15, UTP18, UTP20, UTP23, UTP3, UTP6, VARS2, WARS1, WARS2, WBP4, WDR12, WDR3, WDR36, WDR4, WDR43, WDR46, WDR5, WDR83, WRAP53, XAB2, XPO1, XPO4, XPO5, XPO6, XPO7, XPOT, XRCC6, XRN1, XRN2, YARS1, YARS2, YBX1, YBX2, YBX3, YRDC, YTHDC2, YTHDF1, YTHDF2, YTHDF3, ZC3H10, ZC3H11A, ZC3H12A, ZC3H12B, ZC3H12C, ZC3H12D, ZC3H13, ZC3H14, ZC3H15, ZC3H18, ZC3H3, ZC3H4, ZC3H6, ZC3H7A, ZC3H7B, ZC3H8, ZC3HAV1, ZC3HAV1L, ZC3HC1, ZCCHC13, ZCCHC14, ZCCHC17, ZCCHC2, ZCCHC24, ZCCHC7, ZCCHC8, ZCCHC9, ZCRB1, ZFC3H1, ZFP36, ZFP36L1, ZFP36L2, ZFR, ZFR2, ZGPAT, ZMAT2, ZMAT3, ZMAT5, ZNF106, ZNF239, ZNF326, ZNF346, ZNF385A, ZNF473, ZNF579, ZNF598, ZNF622, ZNF638, ZNF768, ZNFX1, ZNHIT6, ZRANB2, ZRSR2
Column: Table_1.xls-RBP_table-gene_id
Caption: by Merkley et al. (16) and a total of 1542 RBPs genes were obtained (**Supplementary Table 1**)  Information list of 1,542 RBPs genes  Click here for additional data file

Paper: PMC9018109 (part 1 of 2)
